Paper: PMC9416355
Gene lists read by software from the paper's tables and supplementary files (Rummagene). Names were converted to human gene symbols, whatever the organism studied; row order is not kept.

Column: nutrients-14-03249.nxml--Gene
Caption: 20 s, and then 73 °C for 5 min. Primer sequences are listed in **Table 1**  Primers for RT-qPCRTNF-αIL6IL1BSREBF1FASNCPT1A
Genes (5): CPT1A, FASN, IL1B, IL6, SREBF1
